Paper: PMC11854450 (part 4 of 4)
Gene lists read by software from the paper's tables and supplementary files (Rummagene). Names were converted to human gene symbols, whatever the organism studied; row order is not kept.

Column: CB-006-D5CB00017C-s003.xlsm-2024_06_11_JOC2-Gene
Genes (2373): AARS1, AARS2, AARSD1, ABCD3, ABCE1, ABCF1, ABCF2, ABCF3, ABI1, ABI3, ABRACL, ACAA1, ACAA2, ACACA, ACADS, ACADVL, ACAP1, ACAT1, ACAT2, ACBD3, ACBD6, ACD, ACIN1, ACLY, ACO1, ACO2, ACOT8, ACOX1, ACP1, ACSF2, ACSF3, ACSL3, ACSL4, ACSS1, ACTB, ACTBL2, ACTC1, ACTG1, ACTL6A, ACTMAP, ACTN1, ACTN4, ACTR10, ACTR1A, ACTR2, ACTR3, ACTR6, ACYP2, ADA, ADAR, ADD1, ADD3, ADH5, ADISSP, ADNP, ADO, ADPGK, ADSL, ADSS2, AFG2A, AFG2B, AFG3L2, AGL, AGO2, AGPS, AHCY, AHCYL1, AHSA1, AHSG, AIMP2, AIP, AK2, AKAP1, AKAP11, AKAP13, AKAP17A, AKAP8, AKAP8L, AKAP9, AKR1A1, AKR1B1, AKR7A2, AKT2, ALAD, ALDH18A1, ALDH4A1, ALDH5A1, ALDH6A1, ALDOA, ALDOC, ALG3, ALKBH1, ALKBH5, AMPD2, AMPD3, ANAPC7, ANKFY1, ANKHD1, ANKLE2, ANKRD17, ANKRD28, ANKRD54, ANLN, ANP32A, ANP32B, ANP32E, ANXA1, ANXA11, ANXA2, ANXA6, ANXA7, AP2A1, AP2B1, AP3D1, APEX1, APIP, APPL1, APRT, APTX, AQR, ARAF, ARAP1, ARF4, ARF5, ARFGAP1, ARFGAP3, ARFGEF2, ARHGAP17, ARHGAP25, ARHGAP30, ARHGAP4, ARHGAP45, ARHGDIB, ARHGEF1, ARHGEF18, ARHGEF2, ARHGEF6, ARHGEF7, ARID1A, ARID2, ARIH1, ARL6IP1, ARL6IP4, ARL8A, ARMC6, ARMC8, ARPC1A, ARPC1B, ARPC2, ARPC3, ARPC5, ARPP21, ARRB2, ASF1A, ASF1B, ASH2L, ASMTL, ASPSCR1, ASS1, ATAD1, ATAD3A, ATAT1, ATF2, ATF7, ATF7IP, ATG16L1, ATG3, ATG4B, ATG7, ATG9A, ATIC, ATL3, ATOX1, ATP1A1, ATP1A3, ATP2A2, ATP2B4, ATP2C1, ATP5F1A, ATP5F1C, ATP5F1E, ATP5MF, ATP5PD, ATP6V1A, ATP6V1B2, ATP6V1G1, ATPAF1, ATRX, ATXN10, ATXN2, AURKA, AXIN1, BABAM1, BABAM2, BAG3, BAG5, BAG6, BANF1, BAZ1B, BCAP29, BCAS2, BCAT2, BCCIP, BCKDHB, BCL7C, BCLAF1, BDH1, BID, BIN1, BIRC6, BLM, BLMH, BLOC1S1, BLOC1S2, BLOC1S3, BLOC1S5, BLVRA, BMS1, BOD1L1, BOLA1, BOP1, BORCS6, BPNT1, BPTF, BRAT1, BRD4, BRD7, BRIX1, BRME1, BTAF1, BTF3, BUB3, BYSL, BZW1, C18orf21, C1QBP, C1orf174, C1orf35, C2CD2L, C2CD5, C2orf69, C5orf22, C8orf33, C8orf82, C9orf78, CABIN1, CACTIN, CACUL1, CACYBP, CAD, CALCOCO2, CALR, CAMK1D, CAMK2D, CAMK2G, CAMK4, CAMLG, CAMSAP1, CAND1, CAND2, CANX, CAP1, CAPG, CAPN1, CAPN7, CAPNS1, CAPZA1, CAPZA2, CAPZB, CARM1, CARMIL2, CARS1, CASC3, CASP2, CASP6, CASP7, CASP8, CASP9, CAST, CAT, CBFA2T2, CBFB, CBL, CBX2, CBX3, CBX4, CBX5, CBX8, CCAR1, CCAR2, CCDC117, CCDC25, CCDC9, CCDC97, CCND3, CCNH, CCNT1, CCP110, CCS, CCT2, CCT3, CCT4, CCT5, CCT6A, CCT7, CCT8, CCZ1B, CD2AP, CD2BP2, CDAN1, CDC123, CDC34, CDC37, CDC40, CDC42, CDC5L, CDC73, CDCA8, CDK11B, CDK12, CDK2AP1, CDK5, CDK5RAP2, CDK6, CDK7, CDK8, CDKAL1, CDKN1B, CDKN2AIP, CDT1, CEBPZ, CELF1, CELF2, CENPH, CENPU, CENPV, CEP131, CEP135, CEP170, CEP350, CEP41, CEP44, CEP55, CEP97, CERT1, CFL1, CGGBP1, CHAF1A, CHAMP1, CHCHD3, CHD1, CHD3, CHD4, CHD8, CHEK2, CHERP, CHI3L2, CHLSN, CHMP5, CHORDC1, CHRAC1, CHST13, CHTF18, CIAO1, CIAO2B, CIAO3, CIAPIN1, CIP2A, CISD1, CISD2, CKAP2, CKAP5, CLCN3, CLIC1, CLIC4, CLNS1A, CLPB, CLPX, CLTB, CLTC, CLUH, CMAS, CMPK2, CMSS1, CMTR1, CNBP, CNN2, CNOT1, CNOT10, CNOT12, CNOT2, CNOT4, CNOT9, CNP, COASY, COG1, COG7, COG8, COIL, COMMD6, COMT, COPA, COPB1, COPG2, COPS3, COPS4, COPS6, COPS7B, CORO1A, CORO1B, CORO1C, CORO7, COTL1, COX6B1, CPNE1, CPNE3, CPOX, CPSF1, CPSF2, CPSF3, CPSF4, CPSF6, CRAMP1, CRBN, CRKL, CRLF3, CRTC2, CRYZ, CS, CSDE1, CSE1L, CSK, CSNK2A2, CSRP1, CSTB, CSTF2, CSTF2T, CSTF3, CTBP1, CTCF, CTNNBL1, CTPS1, CTR9, CTSB, CTTN, CTU1, CUL3, CUL4A, CWC15, CWF19L1, CWF19L2, CXorf38, CYC1, CYFIP2, DARS1, DAXX, DAZAP1, DBN1, DBNL, DBT, DCAF5, DCAF8, DCK, DCP1B, DCP2, DCPS, DCTD, DCTN1, DCTN2, DCTN3, DCTN4, DCTPP1, DDA1, DDAH2, DDB1, DDB2, DDHD2, DDX1, DDX17, DDX19A, DDX20, DDX21, DDX23, DDX24, DDX31, DDX39A, DDX39B, DDX3X, DDX41, DDX42, DDX46, DDX5, DDX50, DDX51, DDX52, DDX54, DDX56, DDX59, DDX6, DDX60, DECR1, DEF6, DEK, DENND1B, DENND4A, DENND4C, DENR, DFFA, DFFB, DGCR8, DGKA, DHPS, DHRS1, DHX15, DHX30, DHX36, DHX37, DHX57, DHX8, DHX9, DIAPH1, DIAPH2, DICER1, DIDO1, DIS3, DIS3L2, DKC1, DLAT, DLD, DLG3, DLGAP4, DLGAP5, DNAAF2, DNAJA1, DNAJA2, DNAJB1, DNAJB6, DNAJC2, DNAJC21, DNAJC7, DNM1L, DNM2, DNMT1, DOCK10, DOCK2, DOCK7, DOK1, DPF1, DPF2, DPH2, DPH3, DPYD, DPYSL2, DR1, DRG1, DSTN, DTL, DTNBP1, DTWD2, DTX3L, DTYMK, DUS1L, DUS2, DUS3L, DUT, DVL2, DYNC1H1, E2F4, EAF1, ECHS1, ECI2, EDC3, EDC4, EEF1A1, EEF1A2, EEF1B2, EEF1G, EEF2, EEFSEC, EFHD2, EFL1, EFTUD2, EGLN1, EHBP1, EHBP1L1, EHD1, EIF1, EIF1AD, EIF2B3, EIF2B4, EIF2D, EIF2S3, EIF3A, EIF3B, EIF3CL, EIF3D, EIF3F, EIF3G, EIF3H, EIF3K, EIF3L, EIF3M, EIF4A1, EIF4A2, EIF4EBP1, EIF4EBP2, EIF4G1, EIF4H, EIF5, EIF5A, EIF5B, EIF6, EIPR1, ELAC2, ELAVL1, ELL, ELMO1, ELOB, ELOC, ELOVL5, ELP4, ENGASE, ENO1, ENY2, EP300, EP400, EPB41L2, EPRS1, EPS15, ERAP1, ERCC2, ERCC5, ERI1, ERI3, ERMP1, ERO1A, ERP29, ESD, ESS2, ESYT1, ESYT2, ETHE1, ETS1, ETV6, EWSR1, EXOC1, EXOC2, EXOC5, EXOC6B, EXOSC1, EXOSC10, EXOSC4, EXOSC5, EXOSC6, EXOSC7, EXOSC9, EZH2, EZR, FABP5, FAM117A, FAM117B, FAM120A, FANCD2, FANCI, FARSA, FARSB, FASN, FASTKD4, FBL, FBXO22, FBXO38, FBXO46, FCHO1, FCSK, FDFT1, FDPS, FECH, FEN1, FERMT3, FGFR1OP2, FH, FHIP2A, FHL1, FHOD1, FIGNL1, FKBP1A, FKBP3, FKBP4, FKBP5, FKBP8, FLAD1, FLII, FLNA, FLNB, FLYWCH2, FMNL1, FMR1, FN3KRP, FNBP1, FNBP1L, FNBP4, FNTB, FOXJ2, FOXK1, FRA10AC1, FRG1, FRYL, FTO, FTSJ3, FUBP1, FUBP3, FUS, FXR1, FXR2, FYTTD1, G3BP1, G6PC3, G6PD, GABPA, GABPB1, GADD45GIP1, GAK, GALK1, GALK2, GALNT2, GAMT, GAN, GANAB, GAPDH, GAPDHS, GAPVD1, GAR1, GART, GATAD2B, GATB, GATD1, GBE1, GBF1, GCAT, GCLM, GCN1, GDI2, GEMIN2, GEMIN4, GEMIN6, GEMIN7, GFM2, GFPT1, GFUS, GIGYF2, GIMAP1, GIMAP4, GIMAP6, GINS3, GIT1, GLCCI1, GLIPR2, GLO1, GLOD4, GLRX, GLS, GLTP, GLUD1, GMDS, GMEB2, GMFG, GMIP, GMPPA, GMPS, GNAI2, GNAS, GNB1, GNB1L, GNB2, GNE, GNL1, GNL2, GNL3, GNL3L, GNPAT, GNPDA1, GOLGA2, GOLGA3, GOLGB1, GOPC, GOT1, GOT2, GPATCH1, GPATCH11, GPATCH2, GPATCH8, GPHN, GPI, GPKOW, GPS1, GPX1, GPX4, GRAP, GRAP2, GRB2, GRIPAP1, GRK2, GRK3, GRK5, GRK6, GRPEL1, GRSF1, GRWD1, GSDMD, GSE1, GSK3A, GSK3B, GSPT1, GSPT2, GSTK1, GSTM2, GSTO1, GSTP1, GSTZ1, GTF2B, GTF2E2, GTF2F1, GTF2H1, GTF2I, GTF3C1, GTF3C2, GTF3C5, GTPBP1, GTPBP4, GTSF1, GYS1, H3-3A, H3C1, H3C15, HACL2, HADH, HADHA, HADHB, HAGH, HAT1, HAUS5, HAUS6, HBS1L, HCCS, HCFC1, HDAC1, HDGF, HDGFL2, HDHD3, HDHD5, HDLBP, HEATR3, HECTD1, HECTD3, HELLS, HENMT1, HERC1, HERC2, HERC4, HERC5, HEXIM1, HEXIM2, HGH1, HGS, HINT1, HK1, HK2, HLA-A, HLTF, HMCES, HMGB1, HMGB2, HMGB3, HMGCL, HMGCS1, HNRNPA0, HNRNPA1, HNRNPA2B1, HNRNPA3, HNRNPAB, HNRNPC, HNRNPD, HNRNPDL, HNRNPF, HNRNPH1, HNRNPH2, HNRNPK, HNRNPL, HNRNPLL, HNRNPM, HNRNPR, HNRNPU, HNRNPUL1, HNRNPUL2, HP1BP3, HPCAL1, HPF1, HPRT1, HSD17B10, HSD17B4, HSDL1, HSDL2, HSP90AA1, HSP90AB1, HSP90B1, HSPA4, HSPA4L, HSPA6, HSPA8, HSPA9, HSPD1, HSPH1, HTATSF1, HUWE1, IAH1, IARS1, IARS2, IBA57, ICAM3, IDH1, IDH2, IDH3A, IDH3B, IFI16, IFIT5, IFT27, IGF2BP3, IGF2R, IK, IKBKB, IKBKG, IL16, ILF2, ILF3, ILK, ILKAP, IMPDH1, IMPDH2, INCENP, INF2, ING5, INPP4A, INTS1, INTS10, INTS13, INTS14, INTS5, INTS6, INTS9, IPO4, IPO5, IQGAP1, IQGAP2, IRAK4, IREB2, IRF2, IRF2BP1, IRF2BPL, IRF3, IRGQ, ISG15, ITFG2, ITGB2, ITPA, ITSN2, IWS1, JAK3, JARID2, JOSD1, JPT2, KANSL1, KANSL3, KARS1, KBTBD11, KCNAB2, KCTD5, KDM1A, KDM2A, KDM2B, KDM3A, KDM3B, KDM4B, KDM5C, KDM8, KDSR, KHSRP, KIAA2013, KIF11, KIF15, KIF21B, KIF22, KIF23, KIF2A, KIF2C, KIF3A, KIF4A, KIF5B, KIFC1, KIN, KLC1, KLC4, KLHDC4, KLHL26, KMT2D, KNL1, KNOP1, KPNA2, KPNA4, KPNA6, KPNB1, KRT1, KTN1, LAGE3, LANCL1, LAP3, LARP1, LARP4B, LARP7, LARS1, LAS1L, LASP1, LCK, LCP1, LDHA, LDHB, LEF1, LEMD3, LGALS9, LGMN, LIG1, LIG3, LIMD1, LIMS1, LIN37, LLGL1, LMNB1, LMNB2, LMO7, LNPEP, LNPK, LOC102724594, LONP1, LPIN1, LPP, LPXN, LRBA, LRPPRC, LRR1, LRRC47, LRRC58, LRRC59, LRRFIP1, LSM11, LSM14A, LSM14B, LSM4, LSS, LTA4H, LUC7L2, LUC7L3, LUZP1, LYAR, LYPLA2, LYPLAL1, LYRM7, LYSMD2, LZTS1, MACF1, MACO1, MACROD1, MACROH2A1, MAEA, MAFG, MAGED2, MAP1A, MAP1S, MAP2K1, MAP2K2, MAP2K3, MAP2K4, MAP2K5, MAP2K6, MAP2K7, MAP4, MAP4K1, MAP4K4, MAP7D1, MAPK14, MAPK3, MAPKAPK2, MAPKAPK3, MAPRE1, MAPRE2, MAPRE3, MAPT, MARCKSL1, MARK3, MASTL, MAT2A, MAT2B, MATR3, MAVS, MBNL1, MBOAT2, MCM2, MCM3, MCM4, MCM5, MCM6, MCM7, MCMBP, MCTS1, MDC1, MDH1, MDH2, MDN1, ME2, MEAK7, MECR, MED1, MED10, MED12, MED14, MED15, MED17, MED23, MED24, MED26, MED30, MED9, MEPCE, METAP1, METTL13, METTL16, MGA, MGRN1, MICAL1, MICALL1, MICOS13, MIDEAS, MIF, MINDY3, MIS18A, MKI67, MKLN1, MKRN2, MKRN3, MLH1, MLKL, MMAA, MMS19, MOB4, MOCS1, MORC3, MOV10, MPG, MPI, MPP1, MPST, MRGBP, MRPL10, MRPL12, MRPL14, MRPL16, MRPL17, MRPL35, MRPL38, MRPL53, MRPL58, MRPS11, MRPS12, MRPS16, MRPS18A, MRPS18B, MRPS18C, MRPS27, MRPS6, MRPS7, MRTFB, MSN, MSRB2, MSTO1, MTA1, MTA2, MTCH2, MTHFD1, MTHFD1L, MTHFD2, MTM1, MTMR12, MTMR14, MTMR6, MTOR, MTPN, MTREX, MVB12A, MVD, MVK, MYBBP1A, MYH10, MYH9, MYL12B, MYL6, MYO18A, MYO1B, MYO1G, MYO7B, MZT2B, NAA10, NAA15, NAA25, NAA30, NACC1, NADK2, NADSYN1, NAMPT, NANP, NANS, NAP1L1, NAP1L4, NARF, NARS1, NASP, NAT10, NBAS, NBEAL2, NCAPD2, NCAPD3, NCAPG, NCAPH, NCAPH2, NCBP1, NCK1, NCKAP1L, NCOA5, NCOR1, NDC1, NDC80, NDRG1, NDRG3, NDUFAF4, NDUFS6, NECAP1, NECAP2, NEDD1, NEK7, NEK9, NFATC2IP, NFKB1, NFKB2, NFU1, NGLY1, NHEJ1, NHERF1, NHERF2, NHLRC2, NHP2, NIFK, NIPBL, NIPSNAP1, NIPSNAP2, NISCH, NIT1, NIT2, NKRF, NME1, NME2, NMRAL1, NMT2, NOB1, NOC4L, NOL10, NOL11, NOL6, NOL8, NOL9, NOM1, NONO, NOP16, NOP2, NOP56, NOP58, NOP9, NOPCHAP1, NOSIP, NPEPPS, NPM1, NPM3, NR2C2AP, NRBF2, NRF1, NSA2, NSF, NSL1, NSMCE3, NSUN2, NSUN5, NSUN6, NT5DC1, NTHL1, NTMT1, NTPCR, NUBP1, NUBP2, NUCLEOLIN, NUDC, NUDCD1, NUDCD2, NUDT10, NUDT15, NUDT4, NUDT5, NUDT8, NUMA1, NUP107, NUP133, NUP153, NUP155, NUP160, NUP188, NUP205, NUP210, NUP214, NUP35, NUP50, NUP54, NUP58, NUP62, NUP85, NUP93, NUP98, NUSAP1, NXF1, OARD1, OAS3, OBI1, OCIAD2, OGA, OGDH, OGFR, OGT, OLA1, OPA1, OPA3, OSBPL11, OSBPL3, OSBPL9, OSTC, OTUD5, OTUD6B, OTULIN, OXCT1, P4HA1, P4HB, PA2G4, PABIR2, PABPC1, PABPN1L, PAF1, PAFAH1B2, PAFAH1B3, PAICS, PAIP2, PAK2, PAK4, PALM2AKAP2, PAPSS1, PARD3, PARG, PARK7, PARN, PARP1, PARP10, PARP12, PARP14, PARP9, PARVG, PATL1, PAXX, PBK, PBRM1, PCBP1, PCBP2, PCCB, PCGF2, PCIF1, PCK2, PCLAF, PCM1, PCMTD2, PCNA, PCYT2, PDCD11, PDCD2, PDCD2L, PDCD4, PDCD6IP, PDCL, PDE12, PDE3B, PDF, PDHX, PDIA3, PDIA4, PDIA6, PDK1, PDK3, PDLIM1, PDLIM4, PDLIM5, PDS5A, PDS5B, PEBP1, PEF1, PELI2, PELO, PEPD, PES1, PEX1, PEX11B, PEX19, PEX7, PFAS, PFKL, PFKP, PFN1, PGAM1, PGAM5, PGD, PGK1, PGK2, PGLS, PGM2, PGM2L1, PGM3, PGP, PGRMC2, PHAX, PHB1, PHC2, PHF3, PHF5A, PHGDH, PHKA1, PHKB, PHRF1, PI4KA, PI4KB, PIAS1, PIAS2, PIAS4, PIK3C2A, PIK3CD, PIK3R1, PIN1, PINX1, PITPNB, PITRM1, PJA2, PKM, PKN1, PLCG1, PLCG2, PLEC, PLEKHA1, PLEKHA2, PLEKHA7, PLG, PLIN3, PLK1, PLOD1, PLOD3, PLPBP, PM20D2, PMF1, PML, PMPCB, PNMA2, PNN, PNO1, PNP, PNPO, POGZ, POLA1, POLA2, POLD1, POLD2, POLD3, POLDIP2, POLDIP3, POLE, POLR1A, POLR1D, POLR1G, POLR2B, POLR2I, POLR3E, POLRMT, POMP, POTEE, PPA1, PPA2, PPAN, PPAT, PPCDC, PPHLN1, PPIA, PPID, PPIG, PPIL4, PPM1B, PPM1G, PPME1, PPP1CC, PPP1R14B, PPP2CA, PPP2R1A, PPP2R1B, PPP2R2A, PPP2R5C, PPP2R5D, PPP3CB, PPP4R2, PPP5C, PPP6R1, PPP6R3, PPTC7, PQBP1, PRDX1, PRDX3, PRDX4, PRDX5, PRDX6, PREB, PREP, PRIM1, PRKAA1, PRKAR1A, PRKCA, PRKCB, PRKCH, PRKCQ, PRKD2, PRKDC, PRKRA, PRMT1, PRMT2IP, PRMT5, PRMT7, PRP4K, PRPF19, PRPF38A, PRPF38B, PRPF4, PRPF40A, PRPF6, PRPF8, PRPS2, PRPSAP1, PRPSAP2, PRRC2A, PRRC2C, PSAP, PSAT1, PSD4, PSIP1, PSMA1, PSMA7, PSMB10, PSMB2, PSMB7, PSMB8, PSMC1, PSMC2, PSMC3, PSMC4, PSMC5, PSMD1, PSMD10, PSMD11, PSMD13, PSMD14, PSMD2, PSMD3, PSMD4, PSMD5, PSMD6, PSMD7, PSMD8, PSMD9, PSME1, PSME2, PSME3, PSME3IP1, PSMF1, PSMG1, PTBP1, PTCD3, PTDSS1, PTGES3, PTK2B, PTPN1, PTPN11, PTPN2, PTPN23, PTPN6, PTPN7, PTPRC, PTPRK, PUM1, PURA, PURB, PUS3, PUS7, PUS7L, PXK, PXN, PYCR1, PYGB, QKI, QTRT2, R3HCC1, R3HDM1, RAB10, RAB11FIP1, RAB18, RAB2B, RAB33A, RAB3IP, RABEP1, RABEPK, RABGAP1, RABGEF1, RABGGTA, RABL6, RAC2, RAC3, RACK1, RAD21, RAD54L2, RAD9A, RAE1, RAF1, RAI1, RALBP1, RALGAPB, RALY, RAN, RANBP1, RANBP2, RANBP3, RANBP9, RANGAP1, RAP1B, RAP1GAP, RAP1GAP2, RAP1GDS1, RAPGEF1, RARS1, RARS2, RASA1, RASAL3, RASSF2, RB1, RBBP4, RBBP6, RBBP7, RBL1, RBL2, RBM12B, RBM14, RBM17, RBM19, RBM22, RBM25, RBM27, RBM28, RBM33, RBM38, RBM39, RBM5, RBMXL1, RBPJ, RCC1, RCC2, RCOR2, RCSD1, RDH13, RECQL, REEP5, RELA, RFC1, RFC2, RFC3, RFC4, RFC5, RFTN1, RGS14, RHOA, RHOC, RHOG, RHOT1, RIC8A, RICTOR, RIF1, RING1, RIOK2, RIOK3, RIOX2, RLIG1, RMI1, RNASEH2A, RNASEH2B, RNASEH2C, RNF113A, RNF114, RNF168, RNF181, RNF2, RNF20, RNF213, RNF214, RNF40, RNGTT, RNH1, RNMT, RNPEP, ROCK1, ROCK2, ROMO1, RPA1, RPA2, RPAIN, RPAP1, RPAP2, RPAP3, RPL10, RPL10A, RPL11, RPL12, RPL13A, RPL14, RPL15, RPL17, RPL18, RPL18A, RPL21, RPL22, RPL23, RPL24, RPL27A, RPL28, RPL3, RPL30, RPL32, RPL34, RPL36, RPL36AL, RPL37, RPL37A, RPL4, RPL6, RPL7, RPL7A, RPL8, RPLP0, RPLP1, RPN1, RPN2, RPRD1A, RPRD1B, RPRD2, RPS11, RPS12, RPS14, RPS15A, RPS16, RPS17, RPS2, RPS20, RPS21, RPS23, RPS25, RPS26, RPS27, RPS27A, RPS28, RPS29, RPS3, RPS3A, RPS4X, RPS4Y1, RPS5, RPS6, RPS6KA1, RPS6KA5, RPS6KB2, RPS8, RPSA, RRBP1, RRM1, RRM2, RRP1, RRP12, RRP1B, RRP8, RRP9, RSBN1, RSBN1L, RSF1, RSL1D1, RSRC2, RTCA, RTCB, RTF1, RTF2, RTN3, RTN4, RTRAF, RUFY1, RUFY3, RUNX1, RUVBL2, SAAL1, SAE1, SAFB, SAFB2, SAMM50, SAP30, SAP30BP, SAR1A, SARAF, SARDH, SARNP, SARS2, SART1, SART3, SATB1, SBF1, SBNO1, SCAF1, SCAF11, SCAF4, SCCPDH, SCD5, SCFD2, SCML2, SCP2, SCRN1, SDE2, SDHA, SDR39U1, SEC13, SEC22A, SEC23IP, SEC24C, SEC24D, SEC61A1, SEC61B, SEC61G, SEC63, SENP3, SEPHS1, SERBP1, SERPINH1, SETD2, SF1, SF3A1, SF3A3, SF3B1, SF3B3, SF3B5, SF3B6, SFPQ, SFXN1, SGO1, SGTA, SH2D1A, SH3BGRL3, SH3BP1, SH3GL1, SH3GLB1, SH3PXD2A, SH3PXD2B, SHC1, SHKBP1, SHMT1, SHMT2, SIN3A, SIPA1, SIPA1L3, SIRT1, SIT1, SIVA1, SIX6, SKA1, SKI, SKIC2, SKP1, SLBP, SLC25A5, SLC25A6, SLC4A1AP, SLC61A1, SLC7A1, SLC7A6OS, SLFN11, SLFN5, SLIRP, SLK, SMAD2, SMAP2, SMARCA4, SMARCA5, SMARCAD1, SMARCB1, SMARCC1, SMARCC2, SMARCD1, SMARCE1, SMC1A, SMC2, SMC4, SMCHD1, SMG1, SMG7, SMG9, SMN1, SMNDC1, SMU1, SMYD5, SNAP23, SNAPIN, SND1, SNRNP200, SNRNP70, SNRPB, SNRPC, SNRPD2, SNRPD3, SNRPE, SNRPF, SNTB2, SNU13, SNW1, SNX1, SNX27, SNX6, SNX8, SOAT1, SOD1, SON, SORBS3, SORD, SP1, SP100, SP110, SPAG7, SPAG9, SPAST, SPC25, SPCS2, SPR, SPTAN1, SPTBN1, SPTBN2, SPTLC1, SPTY2D1, SQSTM1, SREK1, SRGAP2, SRP68, SRP72, SRP9, SRPK1, SRPK2, SRPRB, SRRM1, SRRM2, SRRT, SRSF1, SRSF11, SRSF3, SRSF4, SRSF7, SRSF9, SS18L1, SSB, SSBP2, SSBP3, SSH2, SSRP1, ST13, STAG2, STAMBP, STAMBPL1, STARD7, STAT1, STAT3, STAT5B, STAU2, STEEP1, STING1, STIP1, STK10, STK17A, STK24, STK25, STK26, STK38, STK39, STOML2, STRAP, STRBP, STRIP1, STRN, STUB1, STX16, STXBP1, STXBP2, SUCLG1, SUCLG2, SUGP2, SUGT1, SUMO1, SUPT16H, SUPT5H, SUPT6H, SURF2, SURF6, SUZ12, SYMPK, SYNCRIP, SYNE2, TACC1, TACC3, TACO1, TADA3, TAF1, TAF4, TAGLN2, TAL1, TALDO1, TAP2, TAPBP, TARDBP, TARS1, TASOR, TBC1D10A, TBC1D13, TBC1D15, TBC1D22A, TBC1D24, TBC1D4, TBC1D5, TBC1D9B, TBCA, TBCB, TBCC, TBCD, TBCE, TBCK, TBL1X, TBL3, TBP, TCEA1, TCEAL5, TCERG1, TCF12, TCF25, TCF7, TCOF1, TCP1, TDP1, TDP2, TDRKH, TECR, TELO2, TEX264, TGDS, THAP11, THAP12, THEM6, THEMIS, THOC1, THOC2, THOC6, THOC7, THUMPD1, THUMPD3, THYN1, TIGAR, TIMELESS, TIMM50, TIPIN, TIPRL, TJAP1, TK1, TKFC, TKT, TLE3, TLE5, TLK2, TLN1, TM4SF4, TMA16, TMCO6, TMED8, TMEM209, TMOD3, TMPO, TNFAIP2, TNFAIP3, TNFAIP8, TNPO1, TNPO3, TNRC6B, TOE1, TOLLIP, TOMM40, TOP1, TOP2A, TOPBP1, TOR1AIP1, TP53BP1, TPI1, TPM4, TPP2, TPR, TPRKB, TPT1, TPX2, TRABD, TRAF2, TRAF3IP3, TRAPPC12, TRAPPC5, TRIM28, TRIM33, TRIM56, TRIP12, TRIP13, TRIR, TRMT10C, TRMT112, TRMT1L, TRMT2A, TRMT6, TRMT61A, TRNT1, TRPT1, TRUB1, TSEN15, TSLIG2, TSLIG3B, TSLIG3C, TSN, TSPYL5, TSR1, TSR2, TSR3, TSSC4, TTC1, TTC33, TTC4, TTC5, TTF2, TTI2, TTK, TTLL12, TUBA1A, TUBA1C, TUBA4A, TUBA8, TUBB, TUBB1, TUBB2B, TUBB3, TUBB4B, TUBB6, TUBB8, TUBG1, TUBGCP3, TUT7, TWF2, TXLNA, TXLNG, TXN, TXN2, TXNDC12, TXNDC17, TXNL1, TYMS, U2AF2, U2SURP, UBA2, UBA52, UBA6, UBAP2, UBASH3A, UBE2D3, UBE2F, UBE2G1, UBE2G2, UBE2I, UBE2L3, UBE2L6, UBE2N, UBE2O, UBE2R2, UBE2S, UBE2V2, UBE2Z, UBE3A, UBE4A, UBE4B, UBFD1, UBQLN4, UBR1, UBR2, UBR4, UBR5, UBR7, UBXN4, UBXN6, UBXN8, UCK2, UFC1, UGP2, UHRF1, UIMC1, UNC119B, UNC13D, UNC45A, UPF1, UPF2, UQCRC1, UQCRC2, URI1, UROD, USO1, USP10, USP11, USP14, USP15, USP16, USP19, USP22, USP24, USP4, USP47, USP48, USP5, USP7, USP9X, UTP14A, UTP15, UTP18, UTP23, VAPA, VARS1, VASP, VAT1, VAV1, VCP, VCPIP1, VDAC1, VDAC2, VDAC3, VHL, VIM, VIPAS39, VIRMA, VMA12, VPS11, VPS13C, VPS18, VPS26B, VPS26C, VPS29, VPS35, VPS4A, VPS4B, VPS51, VPS52, VPS72, VRK1, VRK3, WAC, WAPL, WARS1, WBP2, WDHD1, WDR1, WDR33, WDR37, WDR45B, WDR46, WDR47, WDR62, WDR7, WDR73, WRNIP1, WTAP, XAB2, XIAP, XPA, XPNPEP1, XPO1, XPO5, XPO6, XPO7, XPOT, XRCC1, XRCC5, XRCC6, XRN1, XRN2, YARS1, YEATS4, YJU2, YLPM1, YRDC, YTHDF2, YWHAE, YWHAG, YWHAH, YWHAQ, YWHAZ, ZAP70, ZBED4, ZBTB21, ZBTB7A, ZC3H11A, ZC3H13, ZC3H14, ZC3H15, ZC3HAV1, ZC3HAV1L, ZC3HC1, ZDHHC24, ZDHHC4, ZEB1, ZFAND5, ZFP91, ZFR, ZGPAT, ZMAT2, ZMYM3, ZNF217, ZNF24, ZNF316, ZNF326, ZNF346, ZNF428, ZNF451, ZNF48, ZNF512, ZNF609, ZNF627, ZNF668, ZNF687, ZNF696, ZNF771, ZNF830, ZNHIT2, ZNHIT3, ZNRD2, ZRANB2, ZW10, ZWILCH, ZWINT, ZZEF1

Column: CB-006-D5CB00017C-s003.xlsm-2024_06_11_JOC2-Mapped_Genes
Genes (142): ACTB, ACTL6B, ACTN4, ACTR1B, AHCYL2, AKR7A3, ALB, ALDOC, ANP32A, AP1B1, AP2A2, ARL8B, ATP1A2, ATP2A3, B3GNT8, BOD1, CAMK2B, CASP3, CBS, CBX5, CCT4, CCZ1, CDK11A, CDK2AP2, CHD5, CHD6, CLTA, CLTCL1, CREBBP, CUL4B, CYFIP1, DDX19B, DDX39B, DDX3Y, DDX5, DGKH, DNAJB4, EIF1B, EIF3C, EIF5AL1, ENO3, EZH1, FAM120C, FLNC, GLUD2, GMFB, GNAI1, GNAL, GNPDA2, GRK3, GSK3A, HMGB1, HNRNPA1L2, HNRNPH2, HNRNPLL, HPCA, KDM5D, KIF4B, KPNA1, KPNA7, LMBRD2, LUC7L, MAP2K1, MAP2K6, MAPK1, MAPT, MBNL2, MTA3, MTHFD1L, MYH10, MYH11, MYL12A, MYL6B, MYO1D, MZT2A, NAA16, NME1, NUDT11, OXSR1, PABPN1, PARD3B, PCBP3, PDIA4, PDS5B, PLS1, PLS3, PPP2CB, PPP2R1B, PPP2R2B, PRKAA2, PRKCB, PRRC2A, PUM2, RAB3IL1, RAC1, RALYL, RBM23, RDX, RHOC, RHOQ, RNF2, ROCK2, RPL10L, RPL3L, RPS27L, RPS4Y2, RPS6KA3, SAFB2, SATB2, SHMT1, SLC25A4, SLC25A6, SMARCA2, SMARCC2, SNRPN, STAG1, STK10, STK38L, STRBP, SYNCRIP, TBPL2, THBS2, TLN2, TNPO2, TOP2B, TPM2, TSLIG3A, TUBA1B, TUBB2A, TUBB4A, TUBG2, TXLNG, TXNDC5, U2AF1, UBA1, UBE2D2, UCHL3, UHRF2, USP8, USP9Y, VAV3, ZNF709
